Paper: PMC12800895
Gene lists read by software from the paper's tables and supplementary files (Rummagene). Names were converted to human gene symbols, whatever the organism studied; row order is not kept.

Column: OB-024-D5OB01846C-s001.pdf-2-Atom
Genes (12): BBS9, C12orf57, C3, C4A, C5, C6, C7, C9, NUCLEOLIN, PLAC8, SUPT20H, TBL1XR1

Column: OB-024-D5OB01846C-s001.pdf-3-Atom_1
Genes (10): C12orf57, C2, C3, C4A, C5, C6, C7, C9, PLAC8, SUPT20H
